Paper: PMC11263952
Source: Rummagene, which extracts columns of genes from supplementary tables. Genes are given as human symbols even where the study used another organism, and not in the table's order.

Column: mmc1.docx-0-Gene
Genes (14): ACTB, BGLAP, FOXD3, LHX8, LPL, MSX1, NGFR, PAX9, POSTN, POU5F1, S100A4, SOX10, SPP1, TFAP2A
